Gene lists read by software from the paper's tables and supplementary files (Rummagene). Names were converted to human gene symbols, whatever the organism studied; row order is not kept.

Genes (11): BBS9, C12orf57, C2, C3, C4A, C5, C6, C7, C9, PLAC8, SUPT20H
Column: ADVS-12-e02593-s003.xlsx-Fig_3c-Unnamed_0

Paper: PMC12412624
